Paper: PMC4264126
Gene lists read by software from the paper's tables and supplementary files (Rummagene). Names were converted to human gene symbols, whatever the organism studied; row order is not kept.

Column: ijms-15-19516.pdf-1-Unnamed_0
Genes (23): CARD18, CASP5, CCL2, CCL7, CXCL1, CXCL2, IFNB1, IL1B, IL6, IRF2, MAPK13, MEFV, NLRP1, NLRP3, NLRP4, NLRX1, P2RX7, PEA15, PTGS2, SUGT1, TNF, TNFSF11, TNFSF4

Column: ijms-15-19516.pdf-2-Unnamed_0
Genes (22): AIM2, BCL2L1, CD40LG, CIITA, HSP90AA1, HSP90B1, IFNG, IKBKG, IL12A, IL12B, IL18, IL33, IRAK1, IRF1, MAPK12, MAPK3, MOK, NFKBIA, NFKBIB, NLRC5, NLRP5, NOD1

Column: ijms-15-19516.pdf-3-Unnamed_0
Genes (17): CARD6, CASP1, FADD, MAP3K7, MAPK11, MAPK9, MYD88, NLRC4, NLRP12, NLRP6, PANX1, PSTPIP1, PYDC1, RIPK2, TIRAP, TNFSF14, TXNIP

Column: ijms-15-19516.nxml--Symbol
Caption: The genes with altered expression at 0.5, 3, and 10 Gy are listed in **Table 2**  Profiling of genes associated with X-ray-induced inflammatory reaction0.5 GyCCL2CXCL1NLRX1MEFVCXCL2P2RX7PTGS2TNFIFNB1TNFSF4IL1BIL6NLRP4TNFSF11CASP5CCL7IRF2MAPK13NLRP1NLRP3PEA15CARD18SUGT1CIITAIKBKGIRAK1IRF1MAPK3NFKBIBNLRC5NOD1CD40LGIL12AMAPK12MOKIL12BIL18NFKBIAIL33NLRP5BCL2L1AIM2HSP90AA1HSP90B1IFNGMAP3K7MYD88NLRC4PANX1RIPK2CARD6CASP1FADDMAPK11MAPK9NLRP12NLRP6PSTPIP1PYDC1TIRAPTNFSF14TXNIP
Genes (62): AIM2, BCL2L1, CARD18, CARD6, CASP1, CASP5, CCL2, CCL7, CD40LG, CIITA, CXCL1, CXCL2, FADD, HSP90AA1, HSP90B1, IFNB1, IFNG, IKBKG, IL12A, IL12B, IL18, IL1B, IL33, IL6, IRAK1, IRF1, IRF2, MAP3K7, MAPK11, MAPK12, MAPK13, MAPK3, MAPK9, MEFV, MOK, MYD88, NFKBIA, NFKBIB, NLRC4, NLRC5, NLRP1, NLRP12, NLRP3, NLRP4, NLRP5, NLRP6, NLRX1, NOD1, P2RX7, PANX1, PEA15, PSTPIP1, PTGS2, PYDC1, RIPK2, SUGT1, TIRAP, TNF, TNFSF11, TNFSF14, TNFSF4, TXNIP
